Paper: PMC7395969
Gene lists read by software from the paper's tables and supplementary files (Rummagene). Names were converted to human gene symbols, whatever the organism studied; row order is not kept.

Column: 40001_2020_Article_431.nxml--Genes
Caption: transcription PCR (RT-PCR) assay. Primer sequences for the target genes are listed in Table **1**  Primer sequencesGAPDHBcl-2VDAC1UCP2PGC-1αNRF1mtTFAANT1
Genes (5): BCL2 GAPDH NRF1 UCP2 VDAC1
